Paper: PMC6181640
Gene lists read by software from the paper's tables and supplementary files (Rummagene). Names were converted to human gene symbols, whatever the organism studied; row order is not kept.

Column: fj.201700818RRR.nxml--Gene
Caption: (https://ccb.jhu.edu/software/tophat/index.shtml) and quantified on the basis of a RefSeq transcript model (August 4, 2015) (**Table 2**)  RNA sequence analysis of human lung microvascular ECsTIE1TEKANGPT1ANGPT2ANGPT4RAC1RAC2RAC3RHOARHOBRHOCRHODRHOFRHOGRHOHRAP1ARAP1BS1PR1S1PR2S1PR3S1PR4S1PR5TGFBITGFB2TGFB3TGFBR1TGFBR2TGFBR3SMAD1SMAD1-AS1SMAD1-AS2SMAD2SMAD3SMAD4SMAD5SMAD5-AS1SMAD6SMAD7SMAD9ACVRL1
Genes (40): NOTCH1, NOTCH2, NOTCH3, AKT1, ADRA2C, PECAM1, NOTCH4, ADRB2, NRAS, ICAM1, ADRA2B, ATF2, JAG2, DLL1, HRAS, RRAS2, CDH5, ADRB1, AKT2, JAG1, ADRA1A, VEGFC, DLL3, AKT3, DLL4, KDR, ADRA1B, JAGN1, FLT4, VEGFA, ADRA2A, VEGFB, KRAS, ADRB3, RRAS, MRAS, ADRA1D, FLT1, CREB1, CREB3

Column: fj.201700818RRR.nxml--Gene_1
Genes (37): RHOF, RAP1A, RAC1, SMAD1, S1PR2, TGFB3, SMAD2, TEK, RAC3, RHOH, RHOD, ACVRL1, TGFBR3, S1PR4, RAC2, TGFB2, SMAD4, S1PR5, SMAD6, S1PR1, RHOB, TGFBR2, RAP1B, SMAD3, SMAD9, TGFBI, TIE1, RHOG, ANGPT1, RHOA, SMAD5, ANGPT4, S1PR3, TGFBR1, SMAD7, ANGPT2, RHOC
